Paper: PMC8833844
Gene lists read by software from the paper's tables and supplementary files (Rummagene). Names were converted to human gene symbols, whatever the organism studied; row order is not kept.

Column: v1.xml-Table_I-Gene
Genes (24): CBX8, PHF1, TRIM27, EPC1, RNF2, SUZ12, RING1, PHF19, BRPF3, CTBP2, PCGF5, PCGF2, PCGF3, EZH2, ASXL1, PHC2, ASXL2, CBX4, PCGF6, PCGF1, EED, BRPF1, CBX2, EPC2
